Paper: PMC8445404
Gene lists read by software from the paper's tables and supplementary files (Rummagene). Names were converted to human gene symbols, whatever the organism studied; row order is not kept.

Column: pone.0257453.s002.docx-5-For_each_of_the_following_statements_please_tell_me_if_it_is_definitely_true_mostly_true_mostly_false_definitely_false_or_not_sure_Tick_One_On_Each_Line
Caption: questions from the respondent. The questionnaire was developed by the authors (see S1 and **S2**)  Patient questionnaire (English).Questionnaire used in the current study.(DOCX)  Click here for additional data file
Genes (5): C4A, C9, C5, C6, C7

Column: pone.0257453.s002.docx-6-Part_3_Medical_acceptance_and_related_knowledge_We_would_like_to_know_your_knowledge_about_cataracts_and_glaucoma
Genes (6): UBA7, MAB21L3, ACKR2, DIO3, CENPX, DIO2

Column: pone.0257453.s002.docx-9-We_would_like_to_know_the_reason_you_didn_t_undergo_cataract_surgery_Tick_One_On_Each_Line
Genes (10): F11, F7, F8, F10, ATP5PF, F12, F5, F9, F3, F2
